Paper: PMC8556405
Gene lists read by software from the paper's tables and supplementary files (Rummagene). Names were converted to human gene symbols, whatever the organism studied; row order is not kept.

Column: 41420_2021_718_MOESM9_ESM.xls-results_GO_annotated-gene_symbol
Caption: To test the transcriptomic response to prolonged reduction in the cholesterol level, we subjected Mv**1**  Supplementary Table 1
Genes (2493): CDK2, RNF144B, ARPC5, DBF4, GLT1D1, PLPP7, ADH4, NKAPL, MTMR10, EGFL7, NUP85, OSBPL8, BCL11A, SCUBE2, TONSL, CCR9, GPRASP1, CPNE7, RMI2, FBXL16, BAIAP2L2, IL33R, CFAP210, PPP1CB, SSR1, MANBA, UNC5B, CTNNAL1, RHOBTB1, DGKA, LASP1, IFTAP, SYCE3, TLCD1, DENND5A, WIPI1, KLF8, HAUS7, NAA40, ABLIM3, PRR11, SCN4B, GSTA5, TINAGL1, DNM1, DDX56, EFHD1, NIPAL1, SRM, NCAPD3, GPRASP2, KCTD15, CYP1B1, AZIN2, USP51, ARMC2, EEF1AKMT4, SCGB1A1, CD320, LIMS2, PIM2, ADGRF1, TCOF1, CTSS, RBM14, GATA2, TBXA2R, EFNB1, CDIN1, POLR1B, C5orf34, WDR89, MEIS3, SMAD2, HMX1, ADM2, THEM5, IGIP, RORA, ENOX1, PLEKHB1, ABCC11, CAMK1D, SPON2, CMTM3, FOXS1, PADI4, KIFAP3, VMO1, MYB, TXLNB, ATP13A1, F2RL1, SLC6A12, HSPB8, MOV10L1, DEPP1, DSG2, TNS1, EPB41L1, B4GALNT2, OLR1, WDR47, NEB, CHMP2B, REXO5, PLXDC1, KLF6, RET, NCAPG, NAMPT, INSC, ASPG, KLC3, DNAI1, TMEM214, CCDC112, HSD17B14, EPN3, ABTB3, DGKB, SPP1, C1orf226, SDC4, PARPBP, ARFGAP3, LPAR5, PGBD5, SYNPO2L, SUV39H2, TEDC1, EZH2, IGFBP3, CATSPER1, NCALD, USH2A, PCLAF, APPL2, SLC4A5, TNFAIP6, FEZF1, BTBD8, MOCOS, FHIT, EPB41, ING4, GPBP1L1, LNP1, RBM19, RAB6A, MMP15, CCNA2, SMPDL3A, HEY1, RAVER2, C16orf89, LSS, SLC35E4, MOXD1, IGFBPL1, PANK1, ADORA2A, TAF6L, DOK6, ACSS2, ARL3, ZNF771, CCRL2, ABI1, FAXC, ALG8, CAMK1, RSPH9, SLC6A4, NOS1AP, H3C15, PAQR7, PBK, NFE2, DMKN, EZH1, PTPMT1, MYLIP, KANSL1L, KRT14, NUP214, SMC1A, MMP13, RRAGB, HTR5A, UHRF1, MCF2, TRIM63, SHANK1, C12orf56, RAB3C, SYTL3, DCLK2, SMTN, KCNMA1, LBR, CCDC141, PPM1A, KIF16B, UBTD2, LRRFIP2, IFRD2, NTNG2, RRP12, BMP2, NUP155, CCL2, RIPK4, SAT1, TIGD3, MIMS2, PDGFA, FAM187B, RWDD3, KRT72, PHLDA1, CHRM4, GRK5, MYO1E, SRCIN1, CIMAP1D, CLDN1, HBP1, ANKRD52, PLAT, EVA1A, SNAP29, POLR2E, LPIN1, ADRA2B, ROR1, ITGA6, FSIP1, ADGRE5, BUB1, TGFB1I1, HACL1, DGKG, IGSF6, ALOX15B, BNIP5, AMOTL2, MYO1B, CRTAC1, H1-5, PCDH15, KRT7, LTBP1, ARHGAP10, KDM7A, DOK1, CORT, ELMO1, FAAP24, PNPLA2, CASP6, MELK, SPATA1, JMJD1C, PCSK7, PCDH9, TCP11L1, USP43, FGD3, ARHGEF39, PLCD1, SNTA1, GFRA3, PIK3IP1, CEP70, SKA3, SH3YL1, PARP8, CXCR4, GJA10, OTUD1, SNRPA, AOX1, SRRM2, PRMT2IP, PLA2G3, GAS2L3, SCN4A, TANK, NOL6, LINGO1, ADIRF, RAP2C, WWC2, STAG3, GRB7, KLF9, FA2H, LFNG, CYREN, METTL3, PIERCE2, DYNC2LI1, HMGB2, UBAP1L, CLDN6, ARHGEF10L, HMCN1, CRBN, RFLNA, IFT56, NXPH4, KCTD12, NIP7, TSPAN18, KLF7, TLR3, OIP5, GRIP2, TENT5B, FOXC2, FSBP, ERMAP, CACHD1, AADAT, ABCA1, MCHR1, PRSS48, PDZRN4, SPAG6, FYN, CSRP2, ANPEP, GAREM1, TENM3, CRISPLD2, LRATD2, PTPRCAP, NID1, NFKBIA, FLT4, POLQ, SERPINB2, DZANK1, DTYMK, RIIAD1, MYO7B, ASF1B, GSTT4, NPNT, PGM2L1, ITGB1, MMP24, KCNH4, COL7A1, CA9, CRYAB, AFF2, MORN3, HACD4, FAM20C, CDK19, MESP1, RARRES1, HES6, RPRM, HYAL1, MGP, CACNA1A, MAP3K14, CABLES2, AKTIP, RGL3, TUFT1, DMRT1, PLA2G4A, ZNF573, HMGCS1, FLRT2, TIPARP, APBA2, GPER1, SPHK2, XYLT2, VAMP4, GABRA1, CORO2A, MCM6, EPHB2, SC5D, SOAT2, SERPIND1, IL15, ADAMTS8, GLE1, CCBE1, VASN, ZNF461, TMC1, SH3TC1, CREG2, SLCO3A1, CCNJL, PARD6B, PTGES3L, RASGEF1C, GPC6, ZNF185, ADGRV1, SLC16A10, NATD1, TMEM269, ANKLE1, TMEM106A, ATAD3A, BRIP1, ABHD17C, ACER1, MDH1B, SFRP4, EIF2AK3, CHGB, TKTL2, ACBD5, TEX101, PDZRN3, CYP2S1, E2F8, LRR1, KCNC2, TRAP1, OVOL1, ZNF568, COL14A1, CYTH2, TRIM14, PCNX1, MINDY3, GPR158, CDH23, LRRC2, C6orf132, SPNS2, KCNB1, BIN1, NRN1L, SCARF2, CDK1, SAXO6, PRKD3, GREB1L, DLX5, MOB3C, ADCY7, CHAF1A, IFIT3, TNS3, AR, KCND1, ZSWIM1, MID1, GLIPR2, CLCN5, INPP5J, MYO1A, LRRC59, RAI14, DCK, MOG, NOB1, CDC25A, ITPRID2, PDE3A, SLCO4A1, EVA1C, EPS8, PBX1, STMN4, CORO2B, RHOQ, SETD7, WFDC1, FGF10, FAM124A, DDIAS, TPD52L1, TTC9, NGB, RAB37, OLFML3, NCAPD2, NOS2, CYP4B1, KLHDC1, AMIGO1, STX7, CIBAR2, SNX2, HSD3B7, LNX1, DRP2, PASK, CDC45, STOX1, SF3B4, SCML2, EARS2, IRF2BP2, SLC22A16, MELTF, PDK4, RNF217, ITGA7, FKBPL, TAOK3, SPOUT1, SAG, IPO4, DOLPP1, CCNF, ARMC6, PTCH1, CKAP2, ACKR1, MEIOC, CDK4, TMEM88, NRXN3, BCL6, MTMR11, NFIL3, ATOH8, EN2, LGALS8, AIRIM, PROSER2, CD68, DNA2, CD101, SLC12A8, EXOC6B, CLUH, NFIC, THAP7, SH2D3C, ACTA1, MAD1L1, NKX2-1, DHRS9, CDH1, SFN, RFC3, VGLL3, POLH, DAPK2, GBP3, MCAM, KLHDC7A, SNCB, MSS51, FEZ2, PDE8A, TRIM9, CKB, G2E3, ESR2, IL1R2, SLC27A6, CAMKK1, TNFAIP3, RANGAP1, ATG14, DEPDC1, GPR75, CDH16, HASPIN, CCL13, PRICKLE1, DIAPH3, EFR3B, CCDC122, DEPTOR, CCDC18, VEGFA, UNC5C, CRABP2, PCDH8, MARS2, TCF19, UBASH3B, NUCLEOLIN, SLC25A41, LRRC75B, LAMC3, CEP72, WNK2, VWA7, DDX39A, DNAI7, MIER3, NPAS4, FECH, RADX, BEX3, CHFR, LRP2, NRBF2, RTKN, ATAD2B, CPLX1, SRI, VSTM4, PLB1, ILF3, TRPV6, KCNMB3, SLC35G1, PTP4A1, SARM1, RFC5, DNAJC27, TICRR, CHRNB4, PPRC1, PTGS2, KIF22, ERICH2, MMP2, PLAC1, EGF, JUN, RTN4, SIVA1, KIF2C, N4BP2, ARHGAP45, BARHL2, MTUS1, HNF4A, RAP2A, CARD19, ZFAND6, TMPRSS11D, CHAC1, S100A3, CENPK, GINS4, GRK4, TFAP4, LRRN2, TXNIP, ITPKA, HAS1, TMEFF2, PLIN3, FGD4, NEO1, LIPE, FOXH1, WDR4, ASNS, ACACB, PPP2R5B, PAX9, ADORA2B, MOGS, IHH, ITGA8, PGM2, CHEK2, DUSP16, ARID4B, TERT, DSC3, ATP7B, CHTF18, PEX7, KIF3C, COL12A1, ABHD3, RDH11, SYNGR4, PLPP4, LAX1, RCAN2, AP3B2, KIF3A, ACSS3, HPDL, FRMPD4, MYL9, TNFSF15, NEIL3, SORBS1, CSF1R, PIP5KL1, ANXA2, WDR44, POLR2A, FAM131C, CAMK2D, AK5, GALR2, SPATA6L, KCTD9, TGM5, SPDYA, CHAF1B, CCPG1, DCAF6, MYLK3, PEG10, PNMA1, OPRL1, MTBP, KIF20B, SNX9, MAP1LC3A, DNAJB5, KLHL3, OXER1, HCFC1, SLC66A3, ASXL3, TRIM29, POLR3H, MIS18BP1, NRP1, FARP1, LARP6, MN1, RFLNB, C2CD4C, SMPDL3B, MECOM, PADI2, MYRF, ESRP1, ZCCHC10, WDR36, SCN3B, HRH3, RASD2, VAT1, EPHB3, HELLS, KIF4A, CENPU, PTPN5, NRAP, ARMCX3, MDGA2, GPC5, DAPP1, RAD54B, DLGAP4, ADAMTS3, IFNAR1, DCTPP1, PLEKHA4, HYOU1, EGR3, PLEK2, TAX1BP1, CDK17, CALY, KIF11, SATB2, GLRX, LONRF1, EEFSEC, CHRM1, PPARGC1B, CFP, F12, AMOT, CPSF4, SNN, FASTKD4, RIN1, NR4A1, ALK, CCL20, POFUT1, ACSL4, MATN3, VCAM1, PPP1R16B, AHI1, C11orf91, LRFN1, IMPA2, SLC39A5, SHROOM3, UBXN2A, ANKRD12, SMIM14, SACK1D, AQP10, SLC6A2, BTBD10, PTH2R, GOLGA7B, RIC8B, PRR9, HOXA6, FAM240C, DPYSL2, PXDC1, EMP3, OR2W1, ZSWIM4, TG, CCDC24, HSF2, TTK, EPCAM, SUSD4, MYBPC3, NWD2, SRPX, CYP4F8, PLEKHA6, CHST11, TK2, CENPO, HGFAC, FXYD1, LZTS3, NFIX, SMOX, LRRN4CL, PLEKHA1, DKK3, MEF2B, MYOM2, S1PR5, PPCS, NFKB2, ADAMTS15, ARRDC3, SHC4, AUNIP, ENTREP2, JAKMIP1, INHBE, TNNI2, DPH2, ANKRD1, ZC3H12A, NUP88, RRM2, ZFP2, LPAR3, TP53TG5, CCDC171, DHRS1, EMC1, CCN5, PSIP1, UBE2C, YPEL5, WBP2NL, ALAS1, POLR1A, LYPD6B, PFKFB3, IL34, TST, MAFK, POLD1, SLC16A13, TRMT2A, SDS, TRPV4, LGMN, RASAL1, MAMSTR, CREB3L3, SERPINE1, C22orf23, HOXA2, KCNC3, ITGBL1, ATP6V1E1, SORL1, DQX1, GMPPB, PARP2, MACO1, ITM2C, PYGL, LRATD1, CCNE1, LUZP2, E2F5, PM20D2, TEX14, MYBBP1A, ELAC2, TAS2R3, MAPK8IP1, GK5, FANCM, DROSHA, POLRMT, FRY, FAM163A, NEURL3, SOX13, CRACR2A, DTL, ARID3A, IL20RB, SEC16B, PLEKHG4, TMEM201, OTOF, H2BC6, DLX2, PCDH7, BPIFC, TTLL1, HTR6, SUGCT, LRRN4, GPR150, PPM1J, ANTXR2, WDR46, FGF19, WNT6, NFATC2IP, ADCYAP1R1, IDI1, SYT10, ARHGAP23, TSPO2, MAFB, KRT80, SMC4, GINS3, PARM1, FGF5, SGO1, RDH13, ZNF34, HELZ2, DUSP1, CTSF, L1CAM, PDE3B, CYRIA, PCNA, CLDN15, NDRG1, HEPACAM2, LSMEM2, TAC4, RFFL, CD83, FOXN1, TRIM47, CCSER2, KIF20A, FOXM1, SLK, CLCA1, INTS1, FANCI, CYSTM1, SHMT2, PKP3, NUP205, CDHR2, FOXF1, RUNX1T1, STC2, OGA, MSANTD3-TMEFF1, CLDN3, AMIGO2, C5orf24, SDC3, SAMD4A, H2AX, JUND, MAFG, RPS6KA4, VASH2, KLC4, H2BC18, ZACN, SEMA3A, UNC5CL, CCDC120, RAMP3, KIFC2, RUNDC3A, HES1, PLA2G12B, CSF2, ROBO3, CARMIL2, EMP1, TBPL1, CDCA8, ZFP36, PPP1R36, SMC2, CDC42EP3, PRR5L, FBXO3, CHST1, ADGRD1, HCN3, CDAN1, GABRA2, URB1, CSF2RB, SLC8A2, FOXRED2, STX11, IFT81, EIF3B, ASIP, HDAC5, RAB39A, SGPP2, IL18R1, HMMR, XKR8, SNCAIP, OLFML1, OPTN, NDC80, STOML2, RASSF8, TFCP2L1, PACSIN1, ACAP1, RGS9BP, KLHL31, C10orf67, MYO1G, MAP7, ARID4A, KPNA6, ITGB3BP, ZNF713, STK38L, CAPN5, LRRK1, RRP8, DEPDC1B, SPATA46, ADAMTS1, ZBTB32, SRSF7, S100A4, SPTBN2, CD109, CACNA1G, DENND1C, SPEF2, DNAAF6, SOX3, TPST1, NOG, PDCD1, TMEM179, ZNF367, CPXM2, TUBG1, SEMA5B, SLIT3, CNTNAP5, AP4E1, REC114, BLOC1S3, BAG2, GEN1, ABCG5, SLC7A7, SOWAHA, PKHD1L1, PLEKHG1, DKC1, FGF1, RHOD, ZIC1, SLC5A10, LZTS1, SLC38A11, ERAP2, TSHZ3, TUBE1, GLI2, RBMS1, CRACDL, KIAA1328, CRHR2, SKA1, DIXDC1, SLC9B2, GTPBP2, NFE2L3, RDM1, TPX2, NDC1, AJUBA, ABCG1, VSIG10, MIS18A, GBX2, WDR62, LRIG3, DUOX2, FDPS, WWTR1, KIF18A, WDCP, TF, LOX, BEND5, GADD45A, CTNND2, MAPK9, AXL, FBXO39, CCDC148, LAMA2, P2RX1, CAB39, AKAP6, RFC4, NPM3, PPP2R3B, PHF21B, SH3BGRL3, GPR85, DIRAS1, VARS1, WDFY4, FANCB, BAZ2B, BRI3BP, WTIP, CRIM1, MYLK2, CEBPG, SELENOS, CENPI, MCTP1, CHRNA5, KLHDC2, NAP1L5, ZPLD1, PLAUR, PPP1R14C, AP3S1, ENHO, LIN28B, ANKRA2, TP53INP1, E2F1, TMEM109, CASP7, TMEM71, TSEN54, LIPG, TGFA, ATP8A2, PACSIN3, PAQR3, DES, ANKRD24, CRYL1, CREBRF, ISCU, NLRC5, NEK2, ZNF22, TGFBR3, WDR74, TNFRSF21, NELL2, HFM1, NCAM2, DSTN, EPHA8, INHBA, ASPM, SLC25A26, PKNOX2, TOPBP1, CASP2, PSD4, CXCL8, HEG1, CAST, TBC1D4, TBX20, RHOC, CUBN, GEMIN5, THPO, HTRA3, RNASEL, TM4SF1, IP6K3, PHACTR1, ENGASE, NOTCH2, STAB1, NEXN, MOV10, CEND1, WASHC3, SOWAHC, STXBP3, TRAPPC6B, KRT16, U2AF2, ECM1, ANXA5, EPHA4, LCTL, CBLC, BSDC1, TTLL7, ZNF215, TRIP13, CTDSPL, C1orf116, TMEM270, NLRP1, IGSF11, CAVIN1, JMY, REEP3, ALAD, EXO1, CENPT, SLC1A3, TRAF5, MCM2, ORC6, RGS10, HLF, SEMA4G, RADIL, ABR, MEST, HSPA1L, FADS2, CEMIP, INCENP, AFAP1L1, SNCA, MARVELD2, SIPA1, CCM2L, DDX51, DSP, CABLES1, MAP2, NDEL1, ANKRD37, CDKN2B, LENEP, SLC22A23, TSLIG1, FBXO47, NCLN, SPTB, BRCA2, GYG2, M1AP, TNNT1, DBF4B, ZFHX2, COBLL1, TP53INP2, BMAL1, UNC13B, FMO4, MANEAL, PLGRKT, LONRF2, FAM184A, HES7, GSAP, RNF183, CENPE, STON1, ATAD5, PIRT, PELI2, CD80, IGSF9B, NIPSNAP2, SLC19A2, FIGNL1, MEOX2, GPC4, IKZF3, NHERF4, GAS1, SYT14, EVPL, SCARA3, ILDR1, BMP4, MRNIP, MESD, NOP56, STAP2, DKKL1, OSTF1, HMOX2, FBXO25, KCNK3, PLEKHO1, MFGE8, STAU2, CHIT1, BSN, MGST1, MCUB, MAPT, BTC, CHIC2, SLC44A3, ZNF774, ORC1, GKAP1, FEV, SLC8B1, APEX2, DNAI4, CBX6, PAK5, DNMT3B, NAT10, UBD, MARK1, NUDT10, FANCC, PRDM1, DMGDH, CREB3L2, GAP43, CDCA5, PRR5, EXOC3L4, RCOR2, ARSI, ACTL7B, HCN4, STRADB, ABCB8, TMEM170B, CDH24, TENM2, WRAP53, NYNRIN, KLF1, MCC, PRR19, SOCS1, TNIK, LAMA1, CA3, CHP2, SRRM4, SLC25A36, PLLP, HMGCR, CAMK2N1, ERFE, FANCA, KANK4, TROAP, CRELD2, GALNT10, DCST1, PCSK6, FCHO1, KIRREL1, ZNHIT3, IRX6, CCSAP, DDB2, LRRC75A, PSAT1, CCN4, ANGPTL2, ARVCF, SGSM3, MYCL, SKIDA1, ANKRD40, GEM, PDLIM7, ATP13A3, PTPN12, CFAP69, CSTB, DYNLT3, INKA1, PDE10A, SERINC2, HNF1A, C6, PHF20L1, QPCTL, PLXNC1, MSH6, C10orf90, B4GALNT4, TTI1, ZFHX4, SEMA3F, TAGLN, CIMAP1C, SESN1, SLC24A3, GRPR, CPVL, WDR77, MYH6, RDH16, SACK1B, ATP2A1, ACAT2, CHRNB2, MOB3B, PLK1, MXD4, ELF3, DSCC1, NUTM1, TCTA, ISL2, FBN2, NFKBIZ, DLEC1, ZDHHC15, TFPI, EBF1, PDGFRB, PRELP, MGST2, REL, PNPLA8, KRT78, GULP1, CCDC170, FLRT1, CIRSR, ASS1, DESI1, LMNB2, TBC1D9, RPA2, PAPPA, SAMD3, MYO7A, PADI1, KDM5B, SETD9, IL12RB2, TUBB1, SGSM1, OSGIN2, MAMDC2, APOM, PIEZO2, ST6GAL2, AP3M2, PTBP1, SPATA31F3, BCL10, ZRSR2, FIGN, SYT8, FRMPD1, GTSE1, KCNJ11, RPN1, SALL3, SNX32, ADAMTSL5, SAPCD1, CXCL5, IRAK3, TM7SF2, TDRD7, IQGAP3, NSL1, ID1, TRAIP, NTHL1, PROB1, TGIF1, CALCOCO1, ANOS1, RHOB, TMT1B, RCAN1, OXA1L, SPON1, FOLH1, LIN7A, FBXO5, RECQL4, GNAO1, PARD3B, LGALS2, NAV1, GATA5, CNNM1, ZNF385C, ADAMTS2, DISP1, PYURF, CFL2, FGF22, CCDC77, TRIM16, REEP2, POP1, PNRC1, NEBL, SULT2B1, CEP128, CHGA, ADGRB3, ENOX2, ITGA2, ZNF385B, PPP2R3A, SLC7A8, STMN2, CDT1, KLF12, CAMK2N2, FBXL20, NCOA7, FILIP1L, SEMA3E, MASTL, CALCRL, ARAP2, KRT27, HROB, WSCD1, DHRS7, TSC22D3, VEPH1, TUBB4A, MRAP2, SERINC1, HTR3A, KCNN4, EMX2, CHCHD10, PELI3, MID2, CDCA2, DYRK3, ICAM1, PI4K2B, TEX9, CEBPD, CTNNA2, CAV1, KRT25, PXK, IL27RA, PTPRD, NOTCH4, MAOA, CDCP1, CENPL, DCHS1, RBPJ, PLEKHN1, HS6ST2, SMPD4, CST3, XPNPEP2, UBIAD1, LIN9, NEFM, DCLK1, PRKX, CAMLG, TCF15, TM4SF4, JARID2, C1orf54, MRPL12, ADAMTS9, CHMP5, SCNN1B, ANLN, ATOSA, RDH12, GPR35, SLC29A1, ARHGAP33, TNFRSF9, CACNA2D1, PDCD4, PTK2B, PRKCQ, CENPN, BNC1, RALGAPA2, PHF19, DUSP4, FREM2, GPR83, PLEKHA7, RNF223, NFKB1, FANCE, BMF, MATCAP1, DDX11, PTCHD1, GFPT2, PSTPIP1, COL24A1, PUS7, SRRT, MARS1, LIPH, SLC25A24, ANGPTL4, SLC67A1, UPP1, NAP1L3, MTHFD1, STARD4, CDC6, GALK1, CHRNB1, CSPP1, TRIM28, FXYD6, MAD2L2, MORN2, REEP4, NSG1, CKAP4, AP1M2, OSBPL5, ADCY3, IDH1, BCL2, DDHD1, CIP2A, GAMT, H2AC20, FAM217B, NCAPH, NMU, TMCO4, TATDN3, BRCA1, BORA, PP2D1, PGAM2, CECR2, SRPK3, NUP62, ZC3H6, TMSB4X, DLGAP5, SERINC5, PELP1, CCL4, CNTRL, HMCN2, SLC6A11, ARHGEF28, CYTIP, SMYD1, LRFN3, RASGRP1, RARB, ZEB2, HHLA2, PIF1, JUP, CNTFR, CITED4, CEP44, RIPK2, MCM5, SLC10A4, BEST4, TMED1, GPR19, TPRKB, PDE4A, PSMB9, ASTN2, PDGFC, SLC25A34, TMOD1, NUP35, FBXL2, VAMP5, GUCY2D, APOBEC2, DRC12, DNAH9, DNAJC28, AUH, BTN1A1, NOLC1, SLX9, SPC25, YPEL3, BRD10, SETBP1, CLIC1, DLL4, SPDYC, STX1A, CDC7, LDB2, FAT4, KCNA4, NUF2, STK35, SMPD3, TTC28, FILIP1, SCN9A, GPX2, PTPRN, PAIP2, SNX8, TRPM2, CA4, CAPS, HUS1, PPP2R2B, POLD3, TMOD2, FAM20A, SMAD3, CCDC88B, ABCD2, GALNT1, SLC15A3, NDRG4, IFT27, DGAT2, FANK1, FARSA, TECTB, FOXRED1, SYNC, SHF, IRAK2, SHOC2, RELT, PCDHA13, ANK3, VARS2, PRC1, RYBP, FURIN, PKIA, LMCD1, FAM229A, KIF24, EREG, TMC8, COX6B2, TMEM74B, PPP2R5A, AADACL3, BLOC1S2, PTGER4, FAM167A, SH2D5, PTPRK, KCNRG, NCOA1, ERCC6L, ACLY, NEDD9, DERL3, FAM177A1, C1QTNF1, TPPP3, SAV1, CDCA4, BASP1, CFAP300, ZEB1, DSN1, GPRIN3, TGM2, TSC22D1, ISG20, ARL4D, SULT1B1, ITGB5, STBD1, TEK, POLD2, XDH, KIAA1671, FRMD4A, MCM3, DHDDS, FUS, NR4A3, RB1CC1, TMEM151A, DNMT1, KRT12, CPNE6, CTXND2, CYB561, ARRDC4, CDC14A, CFLAR, SUV39H1, SELE, ERBB3, ATP2A3, IL11, GRAMD2A, PBLD, MSC, OIT3, KLHL28, ZNRF3, SLC41A1, EFCAB13, CLU, PHF21A, EXOSC2, BNIPL, SASS6, FRS3, TAPT1, GRIK4, EPOP, HSD17B7, SNTB1, CRLF1, ETS2, PRAG1, TMED4, GLUL, NBR1, ASTL, FCHO2, RND3, SHLD2, METTL27, EGR2, NMI, FAM110C, ILDR2, KCNG1, SLC4A11, CD44, ALYREF, AUTS2, FABP5, TUBA1C, SLC34A3, NOL9, THEM6, TMEM45A, CENPM, PHGDH, CDH11, STOX2, MCM7, NCEH1, SPSB1, RAB11FIP1, CREM, KCNK12, KLF2, E2F2, RFX2, GABARAPL2, IL1RN, PPP1R27, SUSD2, CNPY3, CDH6, CDC25B, ASB16, CCR1, LRRC8C, LYPD1, PKD1L2, KIT, IL1R1, KRT19, CALCB, SLC20A2, RUVBL1, SGO2, SEMA6B, BACH2, RND1, TMPO, TIMM50, C5orf52, ZNF331, TEKT1, SIGIRR, NAGLU, CLMN, GLRX2, LIN7B, PDP1, PGAP2, DENND2C, CAD, PLXNA3, ABCC3, CADPS2, LGR6, ADGRG1, H2AJ, BIRC5, RTKN2, RELB, AFAP1L2, COA5, NTAN1, RAP1A, ACTN3, CCL8, CHEK1, HOXB13, MAP1A, CAMK1G, SLC25A53, DNAJC9, CCR10, LRRC20, SLC25A27, RIDA, TIGD4, EME1, SH3RF1, UBXN6, NEURL1B, DAO, SLIT1, LENG9, FKBP11, CENPA, FEN1, SECISBP2L, ISG15, POC1A, KNSTRN, CLDND1, TIE1, NTF3, SLC7A6, TBC1D31, NUP107, LRRC25, FANCL, ELOVL6, CYB5D1, DLC1, GCH1, ALCAM, ZBTB10, NLE1, RGS2, POP5, GIP, RFC2, COL11A2, RALGPS2, FADS6, RAB44, TOR2A, PLA2G5, FBXO33, GSTT1, INAVA, CLEC2L, GALNT18, RASSF3, FTSJ3, SYT12, C1QTNF2, RHNO1, PHF5A, CNN1, TRANK1, DMRT3, BARD1, LMTK3, WDR76, PREX1, CLTCL1, CILK1, UBE2B, GFOD1, SCNN1A, NUAK2, MFSD2B, TWSG1, PFAS, SPRY4, FAM124B, PRIMA1, FRAS1, B4GALNT1, NRCAM, ICAM2, MAP1B, TNIP1, RNF44, MCM10, EPB41L2, KCNC1, NPAS1, UAP1, LRRK2, PDE2A, LURAP1, SLC8A1, SEMA4B, TOB1, BTG1, PECAM1, RNF103, TTBK1, SLC1A1, PIR, IRF2, RSPH1, ABHD5, USP1, LRRC45, CCL5, IGFBP6, TRIL, PIK3CD, SH3BP5, CDCA7L, ARHGEF12, SEC14L5, CIT, CARD10, FANCG, ODF2L, SLC4A4, YPEL2, PDZK1, MGST3, CLMB, CLSPN, R3HDM4, ENTREP1, FZD10, GREM2, SHISA2, FFAR1, HTR1B, LRP4, SIAH1, CFAP70, UBE2H, NLK, NSUN5, STARD10, CDK18, RAB26, BAHCC1, LDLRAP1, KRCC1, FHDC1, MRPS25, ANKRD35, NR4A2, RRAD, RGCC, METTL13, CATSPERG, ARHGAP28, DNAAF11, IPO9, TOM1, SPTSSA, PLAG1, TIMELESS, ARHGEF9, CXCL14, GCA, BNC2, SLC18B1, PROKR2, DHRS13, NALF1, WNT2B, CRIPT, FBXO34, C3orf62, PDGFB, PRUNE2, PLSCR4, CASP3, DSG3, METTL21C, SLC3A2, SOX11, NMRK1, STARD5, SLC25A19, PROM2, CDCA7, RPS6KC1, COL5A3, KLF15, AURKB, TEX35, CDCA3, CCER2, JADE2, RAD51AP2, RNASEH2A, XRCC1, CTSE, GCHFR, WDR31, IL6, ZFTA, ACTL7A, SACK1A, LYL1, PAX8, TMCC2, ITGA11, SLC14A2, KCNJ14, FMNL1, IL10RA, ABCA4, MTHFSD, ELL2, P2RY1, VNN1, ZWINT, FDFT1, CHSY3, C1QBP, CREB5, PODNL1, NOC4L, TLCD3A, TICAM1, GPR18, MGAT1, PELI1, CKAP2L, PPFIA2, MISP, PALD1, KLHL29, ESPNL, CASP8, IL36R, IL17REL, CENPF, DPF1, CPEB3, TDRD6, COMMD9, ZSWIM6, KRT17, KLK13, ANGPT1, HES3, PDRG1, TTC21B, ZMYM2, ASPHD2, PKDCC, WDHD1, FNDC1, STX12, DGKI, FAM43A, SESN3, RHOJ, UBE2T, PDE1B, DCLRE1B, CHLSN, DUSP15, CHST10, IL1A, BARHL1, TDRKH, ALG12, MPP7, TMEM51, PDE4B, GPR17, PDSS1, ARID5A, MGAT5B, TNNI3, A2M, CCN2, BAIAP2L1, MTCP1, STAM2, ARF1, ZMYND10, ANXA7, ARHGAP32, DAPK1, GLS, KIF3B, MXI1, TPBGL, HCRTR1, FBXW7, PTGS1, AK2, ODAD1, PCDH18, MYBPC2, MOSPD1, KCNK5, GLTPD2, PCP4L1, KMO, CCNG2, SIAH2, SQSTM1, HDAC9, MSMO1, CDC25C, C6orf62, HPD, H2AC21, CCNB2, METTL24, MMP9, DDX49, ITGA2B, GNPTAB, TRIB1, RASA3, SPDL1, GEMIN4, SLC9B1, B4GALT6, DUOX1, MXD1, CD9, GMNN, A4GALT, PTPN14, DAB2, ADCK1, HTR1E, AKAP12, TRPC3, PDIA5, SYT3, DHRS3, ZNF599, TOP2A, MAPK13, SASH1, KIF14, SLC5A5, RPS6KA6, CSTF2T, TNFRSF11A, ZFAND5, DISP2, COCH, NKD1, ABLIM2, OCEL1, RNF11, MFSD2A, CYGB, MAP3K5, GPSM2, SLC38A8, ANGPT4, CTH, PAN3, FMNL2, TRPC1, TNFRSF8, YPEL4, KNL1, NSUN7, RTN2, SFR1, ESPL1, PRIM2, C5AR2, STPG2, CEP55, BEST1, MLEC, UCN, PEX10, ADGRL3, ATF3, MAP9, TUBB4B, RRP7A, PROCA1, DOCK11, RBM38, TAMALIN, SEMA6D, H1-1, BEND6, CFAP57, PDXP, F2, TAF7L, KCTD8, RIF1, KLF11, EEF1A2, ATAD2, SH3D19, CMAS, MYADM, CBX2, PTPRU, FAM227B, ADAM12, COL13A1, TOMM40, PSME4, SLC50A1, CHRNA1, NOP9, NXN, PLEKHF1, PDE9A, TMTC1, HGH1, RAD54L, CCNE2, LETM2, SPC24, ZC3H12C, LARS2, PGAP4, KLHL23, BTG3, VWF, KCNT2, VMAC, ZFP92, SLC22A7, CLDN4, AIMP2, STIL, TMEM145, VLDLR, CYSRT1, STX3, LAMC2, MAML3, NAALADL2, SRBD1, ECT2, PLK4, PDIA4, RESF1, ABTB2, ICA1, ADGRG2, RGS7BP, SLC27A3, TFAP2B, COL2A1, GPR137C, POLE, NYAP1, BARX2, PEBP4, COL8A1, MARVELD1, CCDC90B, ERN2, GCAT, GFAP, CCDC28A, SLC1A5, UNG, LUM, LIG1, SLC1A4, INSIG1, LMNB1, SULF1, P4HB, LCLAT1, ZC3HC1, BBX, HS6ST3, BLK, FIRRM, LACTB2, NCKAP1, REPS2, RAB8B, FAM222A, ALDH1A1, NIBAN3, FAAH, SERPINB5, PIWIL3, HID1, CYP51A1, CSMD1, APBA1, UVRAG, ZNF689, DCN, CLCF1, COL3A1, CDR2L, NLRC3, RBM43, MEF2C, TRIP6, FSTL4, CFAP221, ESCO2, CD14, ZNF285, FKBP4, DBN1, SLC7A4, UNC79, SLC1A6, SGK1, SWAP70, BST1, ECEL1, RBL2, KIF15, ABCC5, CDC20, NR1D2, FAR1, BLM, MCM4, COP1, ERAP1, EFCC1, ACAA1, SLC45A3, ONECUT1, ADORA1, ANKRD27, TEDC2, NEFH, ANXA4, RCC1, WNT11, YWHAH, PLCL1
